Paper: PMC9931315
Gene lists read by software from the paper's tables and supplementary files (Rummagene). Names were converted to human gene symbols, whatever the organism studied; row order is not kept.

Column: pdig.0000176.s044.xlsx-Sheet1-Data_Fold
Caption: Outer Cross-Validation with inner split pipeline. The values displayed are validation RMSE values.Lower values are associated with better hyperparameter tuning. When two values are displayed (value1/value2), the second value corresponds to the training RMSE. The architecture used was InceptionV3, with an initial learning rate of 0.001. The model was trained on the data folds 2–9, and validated on the data fold #0. The data fold #1 was set aside as the testing set and was not used.(XLSX)  Click here for additional data file
Genes (7): F5 F3 ATP5PF F7 F8 F9 F2
